Paper: PMC4671683 (part 1 of 5)
Gene lists read by software from the paper's tables and supplementary files (Rummagene). Names were converted to human gene symbols, whatever the organism studied; row order is not kept.

Column: pone.0144409.s016.xlsx-TotalRNA_U2AF1vCtrl_DEGenes-Sym
Caption: and negative control siRNAs to create lists of significantly differentially expressed and/or spliced genes (**S7 Table**)  List of genes differentially expressed or alternatively spliced upon siRNA knockdown of U2AF2 interactome members.(XLSX)  Click here for additional data file
Genes (2191): NCOA5, SLC25A35, USP8, CASP8, ITSN2, ETF1, NUF2, CYP4V2, ARHGAP21, MDC1, RTCA, HDC, CALD1, FANCB, MPPE1, CEBPE, ASIP, EIF2B1, RNF10, WDR35, HLA-DQB2, HPGD, RFX2, NCF4, LILRB2, ME2, MBD5, VPS13A, TMF1, TYSND1, POGLUT3, GGT6, ZBTB26, CARF, MYEOV, CD68, P2RY8, NTAN1, SYNJ1, XRCC4, IRAG2, RBKS, FAH, OSBP, PYROXD1, PDCD1LG2, RAD54L, SMIM19, ADCY1, FCMR, TAF15, ZHX2, LPCAT3, ERLIN1, IFI30, SLC25A37, RASD1, ETV4, SLFN12L, ERMN, EXOC2, TMIGD2, TIPE2, ARHGAP18, MAML2, APOLD1, KIN, C1orf74, ZMYM4, IFI6, EIF3D, CLSPN, SRR, CXCL8, MTMR6, PLGRKT, CTSC, TOP1, SDCCAG8, SMCHD1, ARHGAP35, URB1, UBLCP1, DNAH1, CAV1, DDX1, RBMX2, EXOSC10, TNF, H2BC5, ALCAM, PLK3, HLA-DRB5, IFNLR1, UBE2H, GFPT1, TXLNG, EMB, ACAT1, ARMCX3, FASTK, KMT2E, PIK3AP1, PNPT1, HLA-DMA, SLFN11, TXNDC11, BTG2, IPO8, SP140, MOCS3, ATP8B2, CDC25C, PHF1, PRKAB1, PROSER1, NAXE, ALG2, SLC38A2, NRARP, GCLM, GRIFIN, CCNB1IP1, PTPDC1, UTP15, MAP3K8, HSPA5, TAPBPL, GSTM3, TTC36, TMTC3, ZNF461, FAM161A, TOMM70, AKT3, GP1BA, PPP6R3, PTEN, CSPP1, ZFP36L1, ARAP2, ABHD8, EWSR1, APEX1, NET1, CYB5A, GRAMD1B, EMC10, HSPA4, GZMH, TTL, F2RL1, FGL2, GFUS, MLH1, IQGAP2, PCGF6, RAB32, FBLN7, TMEM198, NFKBIL1, TMEM223, MIS12, C1orf198, RIOK3, AMACR, MST1, TBC1D5, ABAT, LPIN1, METTL2A, NUSAP1, RWDD4, ARRDC2, ABCA1, ICOS, IFIT5, ZFP69B, FKBP15, EXOSC2, PLAGL1, TYW2, CEP55, HECTD3, UTP20, SERPINB1, PITHD1, RBM12B, KARS1, FAM171A1, EXOC8, NDC1, MED24, FTL, PLS3, SEC22A, EIF3K, ENOPH1, ZDHHC12, PIK3CB, ZNF519, HNF1B, KLHL42, TTC1, TPRN, CEP43, DGAT2, COPS3, C17orf107, WDR18, NUP160, SSB, AGPAT2, H2BC9, SLC25A36, TRIT1, USP35, RPS6KA1, EIF2B2, RNF135, KIF15, NPLOC4, GOT1, USP30, UPP1, RBBP9, SNX5, PLEKHA8, HSPA2, VCPIP1, IL22, CXorf65, GNB4, AP4E1, MYH10, S100A5, EMC2, IL31, VPS45, PRKD3, FBXL3, PRKDC, SFT2D1, LCK, ATP10A, WASL, ZCCHC10, SOCS2, GAB1, RIF1, CTLA4, AGTPBP1, TMEM205, PDP2, CENPA, CD74, NFE2L3, TTK, POLR2C, HMSD, H2AC13, WDR19, TRAK1, OSM, SCMH1, MGAT2, ZNF652, PRG2, LONP2, STARD4, SLC26A4, ZNF33B, LAYN, HTATSF1, WSB2, TMEM165, ZC3H6, CARMIL3, DLAT, TPK1, PIDD1, TIMM8A, ALDH3A2, CXCR6, TM2D1, FOXL1, TBC1D22B, CD200, LTB, RMND1, AGMAT, POLR1B, FGF2, TMEM63B, CHMP1B, RAD51, CCL22, IPMK, CARS2, MORC4, GINM1, RDM1, ILK, MORC2, KIF20A, PREB, ANKRD13C, MICAL2, ADD3, NGLY1, SIAE, SWI5, ACTA2, HEATR1, SNX8, UBR1, THTPA, RGCC, CLN5, CWC15, ADIPOR2, SLC14A1, SECISBP2, TAS2R5, NPR2, PEX3, NFX1, FOXH1, ANO9, PMPCA, SDC4, H2BC17, PAIP1, ABCC4, TPP2, BORA, IGFBP6, SUCLG2, PTCD3, SLC20A1, UNC5CL, ADCY3, PTER, TBC1D31, GPALPP1, CCDC88A, DGKA, RNF181, TNFSF14, SETMAR, XCL2, SPATA31C1, DTL, WDFY2, NUDCD2, CEP170, RGL1, PTGS2, SUCO, SPATA31C2, FGF17, UBQLN2, RAPGEFL1, WRNIP1, SUPT20H, ACAD11, ENOSF1, NFIA, STAMBPL1, YTHDC2, POLE4, ZSWIM4, FAM174B, S100Z, NBPF8, CHIC1, INSL3, TTC39C, USP24, CLK1, C6orf132, SNRNP48, CCNB1, TOR1AIP1, ANKRD28, HLA-DQA2, GPN2, GTF2H3, FBXO41, MIPEP, LST1, ANGEL2, ENOX1, CTSW, MUS81, ZBTB2, ZNF770, HILPDA, RBM28, SACK1D, ACADM, SH3KBP1, GNS, SPATS2, ALG3, TAF4B, PTTG1, GUF1, NEIL3, IL2RA, SIPA1L3, IL24, PDE9A, CIMAP1D, HHLA2, GPSM2, PTGER2, FKBP11, SQOR, MSL1, TRIM46, KAT2B, RASGRP1, ADA, S100A4, SNTB2, SPAG1, PKD2, PTPRA, G2E3, WEE1, ZNG1F, GLDC, ZMAT3, ARHGEF7, ANGPTL4, RECK, LDLRAP1, GINS2, SLC2A11, RNF213, VEZT, PDSS2, STK38, DLD, FLVCR2, FHL3, MAPK7, NEDD4L, PNO1, RPL22L1, DLST, ECPAS, NOLC1, PPM1G, ZNF749, SLC2A3, FIRRM, DOP1B, CDK16, LGMN, HIPK1, APOL6, GPRIN3, STK36, CAMK1, FANCL, MTMR10, THOC2, SKIC3, KIF3A, TMPRSS3, NSUN6, VAMP7, BOD1L1, ENTREP3, TAS2R46, APOL1, METTL15, DUSP12, CDCA2, RRP15, AVL9, TAF1A, NLK, FBXO3, HSPB1, CASZ1, NAMPT, THEMIS, PHKG1, SSBP2, CDH26, CHAC1, CDC14B, PPP2R3C, OTUD4, TBX19, H2AC20, DDX46, BTN3A2, PGM3, RUSC1, LRRN3, ZFP28, SESN3, C1QTNF6, SAFB2, SLC23A2, KNSTRN, SMPD2, GLB1L2, OVGP1, SYTL3, NFKBIB, PTPRE, SEC14L2, HP1BP3, MYOF, NAE1, IL17A, RANBP6, ABTB1, RALGAPA2, PTGIR, SLC25A43, CTSK, HECTD2, DHX8, PARP12, BIN2, NMRAL1, LY9, HLTF, CRTAM, USP7, PIGA, TTC13, TAS2R3, UROD, AP3M1, ADM2, EME1, NFKB1, GABPB2, TMEM129, PORCN, GNA11, ITPR3, UBASH3A, ATP2B1, CPT2, KCNQ5, PTGR2, NAPSA, TMUB1, CNBP, SCLT1, APH1B, HLF, NUP133, CDCA3, OR10G3, TMEM109, BTG1, SLC35A5, DIPK2A, QRICH1, ACAD9, GTPBP8, ELMOD3, STARD9, KCNK5, GSDME, TNFSF8, HOXD13, PPM1K, MINDY3, GPR19, SAP30BP, AURKB, ARRDC3, SLC60A2, EPB41L4B, CYP2R1, FDXR, RABL3, GTSF1, CDK19, STK26, BMF, DHRS9, IFI35, STAU2, ARID5A, ASPM, LRPAP1, INTS11, PCOLCE, PHKA2, SLC22A5, CKAP5, PBX3, PIGL, LPA, IDE, PRR12, PPHLN1, ANAPC5, C1orf52, FBXO36, SCPEP1, WDR45B, GPR171, NIT2, PAXBP1, PSMG1, TGFBR3, MLLT11, POLA1, TBL1XR1, FANCF, OIP5, STC2, ACACA, RBL1, EIF5A2, SKIC8, FBXO10, YIPF4, ELP3, PDLIM5, CLIC5, CD2AP, MOSMO, AEBP2, ESYT1, RLIM, HDAC8, ICA1L, ZDHHC11, PARP2, PRKAR2A, KLHDC1, NEK2, PKP4, LRIT3, RTL1, TRMU, NEIL2, PAK1IP1, SEC24A, DIXDC1, WDPCP, PHKB, KPNA1, CDC5L, CHRNA10, PPP1R15B, DCP2, KIF23, HOMER1, TMEM134, TSEN15, TARBP1, RAB5A, SF3B3, ZFP90, DENND4C, SUV39H2, SPG11, BLM, RALGAPB, ATF6, RSPRY1, XCL1, P4HTM, KBTBD8, REXO2, GON7, COG3, NT5C3A, NEK4, TANC2, NBAS, CD27, GPR61, PLXNA3, TRIP4, DNASE1, ZNF789, ZFYVE28, CCDC17, MTMR11, PATL1, STS, CIART, SSTR3, ARL5B, HACL1, TMEM178B, AMZ2, CCNL1, RRM2, TBC1D19, FAR2, GDF11, PPFIBP1, DOK5, WBP4, TAF2, IQGAP3, ALKBH8, BUB1, SPATA31A3, APOOL, SETD7, LEF1, GSPT2, DNAAF2, PRPF38B, PTPN13, RNF146, BIVM, H2AC25, PARP4, RTTN, UBA7, USE1, SQLE, ARHGAP11A, PHKA1, ZNF784, WDR36, SMOX, TMEM237, ERI1, HLA-DMB, MAOA, GLB1L3, ATXN2, CAMSAP2, EGLN3, AFTPH, PRPSAP2, H2BC18, ATP9A, NDUFAF3, ZMYM5, HPS3, FIZ1, MITD1, RFT1, MAP9, APPL2, NREP, HMGN2, BLTP2, KLF7, PNRC2, BLTP3B, KLHL2, DYNLL1, POGZ, GUCA1B, SPTBN1, ATF2, PYCARD, BECN1, ENPP2, QSOX2, RIPOR1, TUBE1, CMC1, PMP22, SAMD10, QTRT2, GABPB1, NR2C1, DTD1, LRRC40, IMMP1L, AHCYL1, CCNB2, GIMAP2, NUP93, DCLRE1A, XPC, SSH2, RRH, CD6, ABCG2, UPRT, SCFD2, SPAG9, PRR11, DDX21, HPDL, STEAP1B, ZC3H12D, FXN, ZC3HAV1L, GOSR2, NFRKB, POLR3C, ITGAL, NF1, GLA, CASP2, POLQ, GCNT1, GPR18, KIF11, COPA, YAE1, SLC25A12, KHDC4, MVB12A, DHX57, CREB3L2, DDR2, DOCK3, HNRNPDL, ZNF577, MTF1, GLB1L, CSNK1G1, VPS11, SLC30A9, TET1, BRD8, CCNH, SRPK1, MDFIC, AMER1, GCNA, ORC2, TMEM62, HPCAL1, RBM39, TRIM44, FBXO5, APBB3, ITGAE, XRCC2, MFGE8, SREBF1, SNX25, VRK3, CD72, RHPN2, SRSF7, ZNF551, RAD51C, KNOP1, PPP4R1, SEMA7A, DNAJC17, MAT2A, ATF4, DNAJC3, MYB, IVD, KDM5B, RNF125, NMD3, ACOX3, SKAP1, OTUB2, RPS27L, SAMTOR, TMEM131L, FBXO11, MTIF2, ELOVL6, NUP155, ECE1, BBS4, DPYD, HMMR, ZNF134, TEX264, TSPAN2, CEP76, MYO1D, THBS3, IL17F, GHDC, LAX1, ADK, PLXNC1, IL4, WDR48, TCTN3, TMED5, GTF2H1, HLA-DRA, CDCA8, NUB1, CLEC2D, ZNF266, KLHL11, CHD9, METTL25B, SASS6, COX20, ZNF75A, RPS6KA4, DAP3, STAG1, AZIN1, SLC25A11, WASHC5, CERS2, SORD, ACTMAP, CSF1, SFXN2, UBE2G2, FAN1, TAF1L, RWDD2B, CASP1, RCAN1, PREPL, MAP4K5, EOLA2, ZNF827, FBXO46, CSE1L, EVL, OSGEPL1, PITRM1, LBR, PDE7B, USP40, ANKRD44, MRPL46, NR1H3, DENND2D, LRP8, ELOA, MCU, MAPK6, XYLT1, KLHDC10, EXOSC1, CTF1, CCNT2, UBR7, BCL2L15, MCOLN2, IFT56, TPX2, MAGED1, GALNT7, CNOT2, IL1A, CDC42BPA, DCPH1, COPG1, TLCD1, NT5DC3, LAMTOR3, GCSAM, ULBP2, H2AX, TRAPPC9, TBC1D10B, THAP2, MAX, MYMK, PSMC6, LONP1, FTSJ1, CRYBG3, APOBEC3B, DIP2B, CLDN9, CCDC6, MOS, SLC27A2, MRTFB, PCNP, SMARCC1, ALG13, VAMP1, ENGASE, KIF1B, CEP85L, CACNA1D, XPO6, PRG4, SULT1A2, MEAK7, MTFR1L, SPAST, MYO5A, NOL10, ARMCX5, GNPTAB, MTERF4, CD80, UBE2T, MYSM1, AGBL2, COG4, LRRC61, HELZ, DDX19B, PSAT1, OGT, OR2A7, SNU13, CHML, GNA12, NEDD9, UBE4A, SHKBP1, DEPDC1, CNOT6, MRGBP, DLG3, ITPR1, ALMS1, CITED2, CUL9, PPP1R2, QRICH2, ZG16B, PWP1, BCLAF1, CCL3, MBNL3, ATP6V0A1, IL10, H2BC13, DPM3, BTAF1, EDARADD, ZNF337, CALML4, NADSYN1, DCTD, CNKSR2, CTDSPL, RBM10, DMPK, SDAD1, STAT2, PLPP5, BTN3A1, SOX2, PRSS23, LARP1B, KRCC1, SHC4, NUP58, MIX23, CES4A, ARHGAP31, VAMP4, MRTO4, CCNG1, DNAJB12, WIPI1, DDX56, GSTCD, CD40LG, METTL8, DICER1, H1-5, DEPDC1B, MTOR, IARS2, SIKE1, CSTPP1, ARMH3, PDE4B, FNDC3A, PARP14, ATP5MC1, N4BP2L1, PRAP1, PTPN3, RMND5A, ATP1A3, NOL8, LEAP2, TNIP3, CETN3, VPS33B, MEGF9, PCCB, PPP1R12B, WWP1, MDM2, BICDL1, KLF15, FECH, TXNRD1, SERPINA9, TPGS2, USP13, SEL1L, H1-0, LMBRD1, CASP8AP2, MYO9A, DYNC1H1, DCPS, CD276, GPR63, H2BC11, EHBP1, CD83, MAPKAPK3, SAMHD1, RASA2, FBXO43, ZNF451, ASNS, AIG1, TATDN1, OPN3, SLC16A7, NIPSNAP2, FAM76B, GOLGA8A, SDF2, KIF14, STING1, CNNM3, FMNL2, FBXO2, RACGAP1, RGS2, TICRR, QPCTL, PDE3B, CYB5D1, CXCL10, TRPM7, USP53, MDH1, BAX, CCHCR1, CCDC159, RBM4B, MTO1, CEP162, PGM2L1, GOLPH3L, HK2, XYLB, CENPE, BCKDK, CCDC171, DRAM1, LXN, GTF2H5, ZC3H18, DPY19L4, ZNF584, NOXRED1, FNDC11, SLA2, ANXA2, LARP7, SELL, C19orf81, TENT2, MRPS11, COMMD9, TMX2, TSLIG1, CLASP1, BLOC1S6, ZBED2, TPR, ANLN, HLA-DOA, COG1, LTA, RCCD1, IRX3, BLZF1, COG2, BCCIP, IQCB1, USP9X, DARS2, ANKRD17, RASGRF2, RELCH, NUP210, TMEM200A, CAMKMT, HEATR5A, CEP295, ZNF280C, CST7, ZNF420, IRAK1BP1, DYNLT2B, ZNF623, MBTD1, MRPL35, DOT1L, MTFMT, CPT1B, TSC1, IFT22, SLC4A7, TAS2R43, GK5, VPS53, CEP290, IL18RAP, IKZF1, CNPY3, WARS2, DNAJC8, CREBL2, METTL2B, HLA-DPA1, TRMT112, IVNS1ABP, SBK2, TXNIP, MAK16, E2F5, AFF1, MAN1B1, PBK, JAML, METTL17, UCP3, TNFRSF10B, ITGB7, CABLES2, HYOU1, ZFR, DNAJC24, IFT81, RIGI, SIDT1, TUBD1, TMEM217, SERPINE2, ERAP1, CD226, TROAP, OPRL1, TFRC, CCDC177, NUP62CL, TRIM41, CYB5D2, VMAC, PLEKHA1, ZC3H7A, PRAMEF10, ATP11C, PLAC8, BLTP3A, MYO1E, RHBDD2, NUP85, DONSON, NAPG, MINDY1, CEP350, SAMD9, TMIE, TNIK, OMG, CDK1, IPO4, ASXL2, KIF2C, DCBLD2, PHF20, XRN2, DDHD2, SLAMF1, BCL2A1, LONRF2, ATG13, MUC1, PIGB, CKS2, PPP2R5A, SPTY2D1, NR4A1, TTC27, MKKS, BCAS2, WDR3, JAK2, ANK3, HDAC3, POLR1C, MFHAS1, IQCK, SLC33A1, MOV10, MFN1, FBXL17, ABR, CDKN1A, MAMLD1, DMXL1, EPS15, TRIP10, PBX4, G0S2, FAM229B, DOCK2, JUND, ZNF550, PPP1R15A, FAM217B, ZNF346, PHF19, ZNF268, KDM7A, RNLS, PDE4D, NBPF1, UFD1, CDC6, GNG4, MALL, SOCS4, NPPA, ZSWIM3, ADGRG5, ECT2, PLK2, TMEM79, RUVBL2, NEK6, SLC25A10, RPTOR, NUP42, FASLG, HES1, SLC43A1, GCFC2, XPNPEP1, C5orf63, TBCA, AIM2, HAVCR2, SLC16A14, TSC22D4, MPHOSPH9, MRPL48, PLK1, IQCN, CLCC1, BTLA, UNC13D, BMPR2, DPF1, DDIAS, HGSNAT, HIF1A, TAF9B, CNOT11, ABCG1, EPCIP, MIIP, BBIP1, IL2, CAMK2N1, ENOX2, RAB37, RBBP6, SAMD9L, INHBA, MORN2, PDCD2L, PACS1, SP4, HMGXB3, DDX42, GINS4, SFXN1, CAB39L, DENND6A, DXO, KIFBP, TMOD1, N4BP1, FAM120C, NDUFA10, HAUS6, PEPD, DEFB123, ALG5, SOCS1, ZBTB20, CSKMT, LRRC58, BIRC3, KLHL9, WDR12, SLC39A14, D2HGDH, UBASH3B, DUSP2, TMEM60, SKP2, KLF10, TMEM11, SGCB, DSCC1, ADGRA3, OR6F1, AHCYL2, GNG8, ZNF202, TTC39B, PARP15, C6orf163, DOK3, PIGV, PPP4R3B, SMYD3, VPS36, MEF2D, TMTC1, KPNA5, SLC49A4, NHLRC2, ZNF622, MYO1B, POLR1E, IRAK4, ZC3HAV1, ALPL, RRM2B, MYC, MLKL, EIF2AK4, GPAM, KATNBL1, PCIF1, CYP2D6, PSMD13, COL6A3, CXCR5, FYB1, DUS2, ANXA1, DOCK11, AGPAT1, PTH2, LTV1, JAGN1, NASP, DOCK9, ARHGEF9, ZNF358, TRMT13, RNASEH2A, MYCBP2, SPOCK2, HSD17B8, GFM1, CD164, TNFRSF11A, NCAPD2, H1-4, KRIT1, PNPO, MYL5, CD86, PAQR6, RAB29, PHF10, NEO1, SNAPC5, CHCHD7, MAN1A1, CARD11, ANKRD13B, ALDH5A1, WASHC4, LIG3, ZNF548, TIMM17A, ATG14, ZNF45, DHX38, ATP7A, ZNF831, GNAQ, GALNT3, TEX261, GDPD1, H2AC21, HSF5, GATB, TLR6, CLCF1, CDIN1, CEP63, EID1, ARHGAP19, NAP1L1, CLDN12, U2AF1, CKAP2L, CCDC125, POU2AF1, DHX40, UTP4, MLH3, ACBD3, GPATCH11, DGKD, CMTM1, VLDLR, ZNF326, TARS2, LRP11, ZBTB11, APEH, PGBD2, CERS4, EPC1, CATSPER3, BCL2L11, SLC60A1, ASPH, UPF3B, C1QTNF3, TRMT44, NUBPL, H2BC12, MRPL11, TAF1, WWC3, TSR1, CD46, MAP3K1, CYB561A3, IL13, CNEP1R1, P4HA2, MUC20, RUNX2, CERT1, MESD, EEFSEC, ZNF12, FANCD2, FBXL20, WRN, PIK3CG, ABLIM1, SRP72, CPD, ANK1, ENTR1, KLF2, SNTB1, ETFDH, ZNF513, KLF12, ECI2, APOBEC3F, ZDHHC2, IFT38, LIMA1, DEDD2, XTBD1, NUS1, TBC1D22A, SMYD4, EZH1, RIMKLA, MTURN, FLOT2, ENO3, SETBP1, SNRPA1, RRS1, TRADD, METAP1D, EPM2AIP1, CENPI, HADHA, AKR7A3, ILDR2, ADSL, YBX3, KRR1, WDR70, DPH3, ARMC8, TIMP4, GNLY, KLHL29, THAP8, PRKAB2, UQCC3, IL9, DRG2, DLGAP5, APOBEC3H, SGF29, TNFSF11, PLXNB2, RBPJ, CLDN15, CHD6, SIRPG, BST2, BNIP3, POPDC1, DDX3X, RCSD1, C2CD3, MED11, PELI2, RBSN, ZNF589, SS18L1, PAAF1, NKG7, FGGY, TSACC, IFI44, UAP1, SLC52A2, TPP1, TMEM200B, SF1, ANKIB1, CFAP20DC, HNRNPH3, MACF1, CTH, WDR59, DFFA, ALKBH6, LIAS, STXBP1, WNK1, CCL1, PHLDA3, H2AC16, OPA1, NCBP1, NQO1, C1orf210, SFTA2, AP5M1, BRI3, TIGAR, ZNG1A, ELP2, GFOD1, TM6SF1, MRPL21, IFT52, PGGT1B, NARS2, ZFHX3, AMMECR1L, KIF21A, CCL4, RAB31, H2BC14, PDLIM3, BCOR, CDKN3, FAM234A, C16orf86, NANOG, LZTR1, ARL6, ARNT, SDE2, SMG8, TBK1, HIP1, PRKCB, LEMD2, SLC9A5, PGAP2, CENPF, UBE2Q2, PLRG1, ADARB1, NUP54, PDK3, BBS1, GIGYF2, SPN, KRTCAP2, SERTAD1, ABI3, MED23, NTRK2, PKIA, VPS13C, CENPK, MCCC1, GATA3, MYO1G, IL23R, ZDHHC11B, PHEX, SLC10A7, ITGAX, IFNG, TMEM106A, ICE2, SGTB, NKX6-2, SPIN1, SLC7A11, TEPSIN, CD47, TBXAS1, TSHZ2, RETREG1, MAGEF1, TMEM150A, DUSP3, TNPO1, IL2RG, CHST14, VPS29, UBL3, KCTD12, NUP88, MOCS2, MRPS27, ERCC2, RHOH, IL5, OXSR1, CCDC150, CSF2, LRRC34, CBX8, LRBA, ARMCX6, SLC46A3, MAJIN, EED, PIAS2, TMEM117, SNAP25, THEM4, VAC14, R3HDM2, CYCS, CLDN24, CD53, TRAF5, GPHRB, PIR, NUDT9, CSGALNACT1, JPT1, LYSMD3, IL21, PEX19, FERRY3, SESN1, PPP2R1B, RNF144A, EI24, NCAPH, PRPF38A, TRMT1L, SUMF1, OSBPL10, ZC3H12C, CCL5, PUS7L, ZFP69, CD109, SEL1L3, TDRD7, RNASEL, PLS1, ZNF609, DBNL, FRMD6, FUT8, ZNF76, SPC24, COQ3, SAXO4, PRKCH, EMC9, UBA5, SELENOI, ACSL4, QTMAN, UTP3, POLR3G, SMYD2, CORO1C, WSB1, RBMS3, IRAK3, CRNKL1, BCR, NCKAP1L, EIF4G3, HACE1, DHX33, GSS, INHA, EXOC6, RBM3, P2RY10, FAM216A, SMC6, ZNF292, KMT5B, CT47B1, APOBEC3D, LIN54, POLR1A, PPME1, MAP3K10, GPATCH2, BRME1, IL11RA, RNF139, RIT1, CXCR4, NUP43, CPNE7, MRAP2, U2AF2, SEMA4C, CFAP36, GLE1, MRPL16, CEACAM21, SHISA5, SECISBP2L, PRM2, METTL1, MYO3B, CLTA, LETM2, MED29, NCOA2, TIMP1, GPR107, SAP130, CEP19, PARP3, TSPYL4, MVK, EBI3, NOL9, HERC3, PEMT, ZNF217, MPI, ODC1, PEX12, SF3A3, POP5, ABCC2, TAS2R4, FAM135A, CYP4F3, BICRAL, CHURC1, MTHFD2L, ODAD4, RAB13, BARX2, MRPL33, CFAP263, PLPP2, CEMIP2, CLPTM1, EIF2B5, NKX2-8, MMS19, MED1, JMJD4, ZCCHC2, LHFPL6, LMBR1, OXCT1, WASHC1, HAL, SPATC1, MKS1, TEX22, ACSM3, GALNT18, ZNF354A, EGLN1, PPP3CA, CD274, UBQLN1, CD38, SMARCA2, METTL5, BACE2, SMAP2, FABP5, TMEM69, SLC15A4, TAX1BP3, FOXD4L1, IL1RN, MYO1C, PTBP2, TNFRSF14, ACO1, ZNF638, C6orf120, HEXIM1, SHISA8, SFPQ, FRYL, EDEM1, HLA-DPB1, H2BC21, TASOR2, CHD1L, MON2, TDG, IKZF3, RHOT1, PLEKHA7, HDAC1, H2BC15, CCDC69, FSD1L, TEX10, MIER1, DDX41, PRAMEF17, FZD3, RGS1, ATL2, SLK, PRKAA1, TMEM131, TTC9, EDA2R, TIMM9, CLIC4, LACTB2, RNF19A, ARFGEF2, NFIL3, EFTUD2, CHCHD1, ABCC10, RNF19B, IRAK2, DHX9, TP53BP1, NECTIN3, FIG4, TGS1, CDPF1, PPP4R3A, LHB, WLS, EXOSC8, EIF3B, FARP2, NUFIP1, POLA2, H1-3, CDKL1, NEK1, SLC4A8, VMA21, ZDHHC4, KDM1B, TMEM68, ZNF610, CDC20, PVRIG, PAFAH2, SH2D1A, H1-2, SLC25A17, SHLD2, TIPIN, PDK1, GADD45B, SRD5A1, SAR1B, STX17, FREY1, CSTF2, ARG2, DUSP1, CHST2, PITPNM2, CNTRL, RAB39B, GPHN, PTGIS, TANGO6, STEEP1, RNFT2, SLC68A1, DHX16, CD4, IL17RB, TAS2R19, GPR183, PDSS1, TAS2R14, PLCG2, CXCL13, MLEC, XBP1, MRPL58, GTF3C4, RAB3GAP1, DHRS12, MDN1, WDR27, LCLAT1, TMEM67, STX7, SGK1, ZNF407, ABCA3, MAP4K4, COX15, PRIMPOL, SIX5, JAK1, SENP8, ANKRD26, JUN, AMD1, ST7L, TIMM8B, HLA-DOB, LINS1, PLTP, ZMPSTE24, LIN52, RUMY4, HAPLN3, CSGALNACT2, ZNF41, RPGR, AMMECR1, UBE3D, METTL16, GPR137, PDE12, C6orf62, PAPOLG, NPM3, HEXA, CCNA2, PIGG, CREBRF, POM121C, BTD, HIPK3, OR10G4, CYSLTR1, RBM15, GMPR, TOP2A, PTPN9, GBE1, MCTP2, VPS37B, CASP4, SLC30A7, XKR7, TRIM59, RUMY3, GPR15, CD69, CTSF, IBTK, KIF24, VAV1, ODF2L, METTL22, TRIM63, CATSPER2, PRPS1, TNFSF10, DUSP6, CACNB1, DPM1, H2BC26, POM121, POGLUT2, IL3, TMEM273, MID2, P2RX7, CCL20, COPZ2, CCDC88B, STX11, MTX3, APP, GMDS, PLEKHA5, SLFN13, WRAP53, VPS13B, RBM26, EXOC1, CCNE2, ZGRF1, DOCK7, TRIM14, SKIC2, JAZF1, BAG2, PGAP1, UFSP2, SLC15A2, DDX50, AFF4, H1-10, CYBC1, ORMDL1, UHMK1, RB1, GALR2, URB2, IER3, NOC3L, CTR9, HEMK1, POMT2, BICD1, ZBTB40, PSME4, TMEM260, PRP4K, QPRT, ATRX, CYP4F22, ITM2B, COPE, SLC22A1, CDC45, SEC24D, DNAAF5, TIGIT, CIITA, ANO8, CLYBL, ALDH6A1, ZNF219, XK, NDRG3, PGBD4, RAF1, TMEM80, FARS2, YTHDC1, BUD23, AP3B1, DNAJC13, EXD2, TMA7, UCP2, BRD10, GAN, USP34, GJB1, NSMAF

Column: pone.0144409.s016.xlsx-TotalRNA_U2AF1vCtrl_ASExons-Ensembl
Genes (447): SPICE1, DRAM2, ZNG1E, SH3YL1, CDC23, VDAC3, TMEM126A, GLMN, ZNF207, SORL1, RBCK1, UCHL5, SEPTIN2, KLHL2, CLASP1, SGO1, GTF2H2C, SEPHS1, NPIPA5, ZBTB20, RIC1, DYNC1I2, MBNL2, IFT56, PPARG, LRP8, DELE1, SLC39A6, FNBP1, CD86, PRR4, NAA50, AFDN, RSKR, MAPDA, LMBR1, IFI44, LRRCC1, P2RX7, SH3BGRL, TTC3, TNIP3, DGKA, RMP64, NASP, KCTD3, CCDC14, TFIP11, PIGF, LRRN3, RPS24, PXK, PIGL, MTRF1, GNPDA2, CCT3, TPRG1, ZWILCH, SIDT2, TTC39A, GRSF1, FXR1, ELAPOR1, DARS2, NOL8, FNDC3A, USP46, OSBPL9, GNPTAB, GANAB, PACRGL, SMG6, HACL1, ZNF33A, TBC1D23, SLC35H1, GCFC2, CYP2R1, KMT2C, PPHLN1, METTL6, HERC4, RIMS2, USP53, UFD1, ZNG1B, VPS52, POLR1D, BANF1, CLEC17A, LCLAT1, DPY19L4, VPS13B, ZMYND11, ALDH3A2, APOL3, ZFAND5, SPATS2, ATF7IP2, RSRC1, IVNS1ABP, L3HYPDH, SRD5A1, VDR, TRMT44, RNF19A, COG5, MATR3, ESYT1, TAOK2, THEM4, TIMMDC1, DGLUCY, NIPA2, COPS7A, TMEM126B, RBPJ, MPRIP, IFT88, XRN1, TMEM175, ANAPC4, NPHP3, GSK3B, CSDE1, PRR13, RPS6KA5, CCDC125, MRPL33, SLTM, CCDC7, RPE, FAR1, LRRC34, RNF213, HARS2, MICOS10, TSEN15, TOR1AIP1, BLOC1S5, PPP1R12A, MYO3B, KLHL5, POLR1B, PIGN, ARMCX5, SEC22C, FAM111B, SPOP, PLK4, ARID4B, ZCCHC10, INTS8, GPATCH2, BKGD, EXOG, RNF38, DPY19L1, INO80C, PIP5K1A, MECR, NPIPB5, MINDY3, KCNAB2, RPAP3, NEIL3, CNTRL, SPNS1, EPB41, EFCAB5, CAMTA2, AFTPH, CEP162, PDCD10, N4BP2L1, MAP3K8, OLA1, STRN3, GLYR1, RPAP2, ANAPC10, SP2, ETFDH, FLVCR1, ABHD16A, CERS5, SNX14, SLAIN1, ZNG1F, SFXN2, FAM153A, SCOC, ACOT9, PMM1, PCSK7, MED24, GALNS, KRIT1, TCF12, ZNF195, FGFR1, CDK5RAP2, RSRC2, PICK1, STAMBP, FANCM, CFAP68, ELP2, SEC24C, GAS7, SLC7A11, MEF2A, MITD1, FIRRM, ZNF280D, CCDC66, IMPA1, CASD1, MORF4L2, COX20, DOT1L, PDK1, OS9, LYPLA1, UBE2T, PCCB, SLC35A5, CENPL, NADSYN1, PREPL, PHACTR4, MICAL2, ZNF326, DMTF1, TMEM116, ORC4, ZNF559, PRUNE1, PAQR3, CD53, SEC31A, ANKRD28, NPIPA2, MDM4, PTK2B, LPIN1, RELL2, AKAP7, SCMH1, EIF3L, DIABLO, IVD, NPIPA3, HIVEP1, ARHGAP17, DCTD, PARPBP, HYCC2, EXOSC2, SP140, CAPN7, LTN1, FLOT2, CHEK2, GAPVD1, TRPS1, VAMP7, PNISR, RBIS, STAU1, CTNNA1, ABAT, GLS, TRIT1, OPTN, CACNB1, CCDC150, STX16, DNM1L, IL18R1, DNAJB6, ITGB3BP, CSNK1D, TCAIM, CAPRIN2, SH3BP2, TRNT1, BRD8, ARHGEF7, STAM, SEC14L1, MRPS18C, METAP1, MTR, MLLT10, KDM6A, AGFG2, NDUFB6, LETMD1, NIF3L1, ITGA2, TMEM68, CCDC138, SS18, POLD3, ANKRD36, STK26, OGDH, SRPK1, AP3M2, CEACAM1, GIT1, NONO, RPP30, CD164, VEZT, LCK, PPM1K, USP34, MPZL1, PGPEP1, TIAL1, XRRA1, GCNT1, ZNF292, DROSHA, MFF, SEC24B, LIAS, GNG2, UBE2A, PPIL3, ZDHHC16, ZFAND1, CD44, SAP30BP, EXOSC8, CRYZ, MIOS, CENPE, RNGTT, WSB1, CCAR1, PYHIN1, RNF14, TIMM9, LRRFIP2, PTPRE, GRK3, BTBD10, DGKD, PDE9A, MTHFD2, DPCD, CYRIB, PHF6, TMEM237, NQO2, ZNHIT1, ZNF638, CDC42SE2, MAP4, ADSS2, NEMP1, PPP1R12B, AP1S2, VAMP1, DLG1, RHBDD1, GARIN1A, FPGS, USP39, RBM6, ZNG1A, TMEM59, MDM2, FANCB, NSMF, PSME4, ITPR2, PLEKHA8, RADX, IFI16, F5, PRRC2C, MRPS28, WASHC5, LARP1, MTMR12, PPP3CB, FOXP1, CDC42, PATL1, APP, PHTF2, MFSD8, TFDP2, DLD, SMPD4, ARMC10, ABI1, CNOT7, GOLGA4, SLC30A6, SEC61A2, ERICH1, IQCB1, WAC, DPY19L3, NVL, TMEM62, PSEN1, PLEKHA5, ATP11C, AKAP13, TMEM87A, MAP3K7, INPP5F, NPIPA8, BBIP1, RNF146, MAP9, GTPBP10, SKP2, TRPC4AP, SLC66A3, TIA1, TMSB15B, QPCTL, NAP1L1, MAPK9, ULK4, ICMT, GORAB, CALD1, DPY30, ANK3, SUPT20H, HM13, DNAJC27, PARP8, DPP4, GOLGA2, ANXA11, ENOX2, CAMKK2, ZNG1C

Column: pone.0144409.s016.xlsx-TotalRNA_U2AF1vCtrl_ASExons-symbol
Genes (450): PCCB, EFCAB5, INO80C, LTN1, GNPTAB, APP, LARP1, FNBP1, INPP5F, NDUFB6, BANF1, GAPVD1, SLC7A11, SEC24B, CACNB1, POLR1B, PDK1, TRMT44, NPIPB3, RELL2, ATP11C, DGKD, PDCD10, RNGTT, KDM6A, AGFG2, LCLAT1, EXOG, CLEC17A, SCMH1, RNF146, WSB1, TSEN15, VDR, OS9, STK26, LRP8, DYNC1I2, MRPL33, CDC42SE2, ATF7IP2, ZNF33A, MAP3K7, PXK, ADSS2, ZNF559, OGDH, TMEM62, SRD5A1, CCAR1, CCDC66, MAP4, SPOP, ITPR2, PCSK7, WAC, SH3YL1, SMG6, TMEM116, BRD8, TFIP11, SS18, LIAS, P2RX7, CCT3, MTR, LRRCC1, ARMC10, EIF3L, NAP1L1, ZMYND11, DELE1, DCTD, IFT88, MTMR12, ESYT1, ZWILCH, DPCD, MBNL2, FAR1, LMBR1, STX16, CAPRIN2, LCK, DGLUCY, TTC39A, CCDC14, SEC22C, TRPS1, IFT56, ZNHIT1, VAMP1, ZNF207, CSNK1D, MRPS18C, EXOSC8, PYHIN1, TMEM126B, SEC31A, CEP162, ZNF292, ETFDH, TAOK2, MAP3K8, TRPC4AP, ARMCX5, GLYR1, MDM2, PACRGL, DRAM2, CAMTA2, BKGD, MITD1, COX20, GOLGA4, DPY19L3, XRN1, MLLT10, CENATAC, FLVCR1, DPY19L1, OLA1, CENPE, METTL6, MEF2A, GTF2H2C, LYPLA1, PREPL, TCAIM, ABI1, ZNF195, MATR3, ULK4, PIGF, FGFR1, CYP2R1, TIMMDC1, MPRIP, PPP1R12A, LRRFIP2, ITGB3BP, CD44, RNF14, SLC30A6, ZNHIT3, VEZT, TBC1D23, ZNG1E, CLASP1, CTNNA1, L3HYPDH, COG5, UCHL5, SNX14, PLK4, TMEM175, GRSF1, ICMT, MAP9, SGO1, PAQR3, CNTRL, GNPDA2, EPB41, NSMF, GAS7, PHF6, MICAL2, ENOX2, CD164, SLC35H1, PPHLN1, NIF3L1, AFDN, SUPT20H, AP3M2, MYO3B, MAPDA, AKAP7, MINDY3, GALNS, ZNG1A, STRN3, TIAL1, PDE9A, NPHP3, ANXA11, ANKRD28, FANCB, STAMBP, USP39, IL18R1, TMEM126A, METAP1, FLOT2, SLC66A3, STAM, SLC39A6, FNDC3A, CEACAM1, ARHGAP17, FANCM, PGPEP1, BTBD10, TMEM237, ZFAND5, GRK3, ANAPC10, CCDC7, TPRG1, MTHFD2, STAU1, PARPBP, CCDC150, AFTPH, PHTF2, NIPA2, RADX, POLD3, MFF, ZBTB20, PPP1R12B, RNF19A, KLHL5, IFI16, TMEM59, DLG1, GTPBP10, IVNS1ABP, SEC14L1, NEMP1, PRR13, ELP2, MORF4L2, DGKA, SEC24C, RSRC1, SMPD4, BLOC1S5, SH3BGRL, ELAPOR1, CRYZ, SKP2, MRPS28, CDC23, MECR, SEC61A2, PTK2B, PIGN, HYCC2, TOR1AIP1, IQCB1, PPARG, DDX19B, ANKRD36, FPGS, AP1S2, PMM1, CCDC125, COPS7A, VDAC3, WASHC2C, CAMKK2, PLEKHA5, THEM4, PSEN1, NONO, RPE, NVL, ACOT9, GARIN1A, SLC35A5, EXOSC2, ZFAND1, GOLGA2, PARP8, SCOC, RNF213, RSRC2, MED24, SP140, WASHC5, CFAP68, NQO2, RBIS, RMP64, DARS2, CNOT7, GCNT1, RBCK1, NOL8, GSK3B, ITGA2, MPZL1, ZNF326, DNM1L, NASP, HARS2, MICOS10, RHBDD1, LETMD1, DIABLO, FAM153A, PTPRE, MDM4, CENPL, RNF38, APOL3, DPY19L4, UBE2A, RPS6KA5, RBM6, ZNG1F, GPR75-ASB3, PPIL3, TMSB15B, RBPJ, NADSYN1, N4BP2L1, LRRN3, BBIP1, PLEKHA8, FAM111B, MTCL3, MFSD8, RSKR, CAPN7, ZCCHC10, OSBPL9, ZNG1B, INTS8, GCFC2, IMPA1, IVD, PRUNE1, NEIL3, PPM1K, TMEM68, CSDE1, SEPHS1, TIMM9, DPY30, XRRA1, TTC23, CDC42, SH3BP2, PIGL, KCNAB2, SORL1, CALD1, CASD1, SPNS1, TNIP3, CD86, GANAB, UBE2T, RIC1, GORAB, TRNT1, TRIT1, SPICE1, PPP4R3B, IFI44, USP46, DNAJB6, PICK1, ZNF280D, PSME4, ARHGEF7, MAPK9, SLTM, USP53, KMT2A, PRR4, CYRIB, TMEM87A, DOT1L, NAA50, PIP5K1A, KCTD3, FXR1, SLAIN1, PHACTR4, VPS13B, DROSHA, ERICH1, LPIN1, SAP30BP, GLS, HERC4, GLMN, FOXP1, RIMS2, TCF12, KMT2C, ANAPC4, TFDP2, CCDC138, ANK3, MTRF1, SPATS2, TTC3, SP2, RPAP3, CHEK2, RPAP2, RPS24, VPS52, GIT1, OPTN, SIDT2, CDK5RAP2, ARID4B, ZDHHC16, CERS5, HACL1, GNG2, USP34, MIOS, POLR1D, DNAJC27, PPP3CB, ABAT, DMTF1, SRPK1, AKAP13, ORC4, GPATCH2, UFD1, VAMP7, CD53, SFXN2, F5, HIVEP1, TIA1, PATL1, ABHD16A, PNISR, DLD, ZNF638, PRRC2C, QPCTL, FIRRM, ALDH3A2, KRIT1, DPP4, KLHL2, HM13, LRRC34, RPP30
